Paper: PMC8052419
Gene lists read by software from the paper's tables and supplementary files (Rummagene). Names were converted to human gene symbols, whatever the organism studied; row order is not kept.

Column: 41598_2021_87168_MOESM1_ESM.xlsx-SupplementaryTable2-Unnamed_8
Caption: Supplementary Information 1
Genes (139): ABCA13, ABCA5, ABCA8, ACIN1, ADAM20, AEN, AGXT, AKAP12, ANGPT4, ANKRD49, ANO8, ARHGAP25, ARHGAP9, ARMC10, ARSG, BAK1, BCAM, BIRC6, BRD1, CAMSAP1, CASP8AP2, CBLN2, CCDC102A, CCDC177, CIROP, CIRSR, CLCF1, COL12A1, COL14A1, COL15A1, COL6A3, CPT1A, CSMD3, CTBS, CUL1, DCLRE1A, DNAAF5, DNAH7, DNAJC5, DRC10, DZIP1L, EMP2, ENPP4, EPPK1, F11R, FAN1, FGR, FSCN3, FUT9, GALNT2, GAN, GKN2, GREB1L, GSAP, GZMB, HECTD1, ING5, INHBC, INHBE, IRF6, KIF15, KIF27, LRP1, LRP11, MAGI2, MAP3K5, MED23, MGAM, MKKS, MMP1, MMP10, MSH3, MTMR10, NCOR1, NECTIN1, NEO1, NFYA, NHLRC2, NHSL3, NKX3-1, NOD1, NPEPL1, NPTX1, NXN, PAX4, PAXBP1, PEF1, PHTF2, PIGR, PIP4K2A, PIP4K2C, PITPNM3, PLEKHS1, PROSER1, PRSS58, PTPRE, PXDNL, QNG1, RASEF, RASGRF2, REPIN1, REXO5, RIMS2, S1PR3, SAXO6, SCLY, SCRN1, SDHC, SEMA4D, SEPTIN8, SF1, SFSWAP, SH2D4B, SH3TC1, SHARPIN, SLC1A7, SLC39A3, SOS2, SP2, SPHKAP, SPOCK2, SRGAP1, STAC3, STIL, SULT1C3, SYT3, TBC1D21, TEX52, TKT, TNFRSF1A, TREM1, TREM2, ULK4, VCAN, ZC3HAV1L, ZNF462, ZNF467, ZP2, ZZZ3

Column: 41598_2021_87168_MOESM1_ESM.xlsx-SupplementaryTable3-Unnamed_10
Caption: Supplementary Information 1
Genes (204): AARS1, ABCB6, ABRACL, ACACB, ACADS, ACO2, ACSBG1, ACSM1, ACTN2, AEBP1, AFM, AHSG, ALDH2, ALDH3A2, ANXA4, APEH, APOA4, ARG2, ARHGDIA, ARRDC4, ARSA, ATP5F1B, ATP5PD, ATP6V1G1, ATP6V1H, BBOX1, BCKDHA, C3, C8B, C8G, CA3, CAD, CALD1, CAPG, CCDC187, CDHR2, CES5A, CFB, CFI, CKM, COL4A1, CORO1A, COX5A, CPN2, CPT1A, CS, CSAD, CTSH, CTU2, DBI, DDB1, DDO, DHRS4, DPP3, ECH1, ECM1, EFEMP2, EFHD2, EIF3M, EMC8, ENG, EPHX2, ERP29, ETFA, ETFB, F13B, FH, FLII, FSCN1, G6PD, GANAB, GCDH, GFUS, GIMAP5, GLG1, GLMP, GLYAT, GMPPB, GPD1, GPNMB, GSTK1, GUSB, H1-3, H1-5, H6PD, HAO2, HEXA, HIBADH, HPD, HSPA4L, HSPA8, HSPE1, ITIH3, JCHAIN, KNG1, KPNB1, LAMP2, LDHA, LGALS9, LMNB2, LRG1, LRP1, LRPAP1, LTF, MAOA, MAP4, MATN2, MCAM, MDH2, ME1, METTL27, MFAP5, MGAM, MGP, MPST, MUC5B, MVP, MYBPC1, MYL1, MYL11, MYLK, MYO1C, MYOF, NAGK, NAPRT, NDUFB4, NDUFS3, NHS, NID2, NNMT, NUDT13, OAT, OGDHL, ORM2, PABPN1, PAOX, PCK2, PDIA6, PDXK, PFKL, PGD, PGLS, PGM2, PLEKHH2, PLOD3, PON1, PPCS, PPL, PPP2CB, PRAF2, PRDX1, PRDX4, PREP, PSMB2, PSMD1, PTER, PTK7, RAB14, RAB7A, RGN, RPL21, RPL37A, RPL9, RPLP2, RPN2, RPS19, RPS20, RPS21, RPS26, RPS3A, RPS7, RTN4, S100A11, SEC13, SERPIND1, SERPINF1, SERPINF2, SERPINH1, SGSH, SHPK, SLC25A13, SLC25A3, SLC34A2, SLC4A1, SNRPB, SOD2, SRSF2, SRSF7, SUSD2, SYNCRIP, TARDBP, TGM1, TPM3, TPP1, TTR, TXNDC5, UGP2, VDAC2, VNN2, VTN, XPNPEP1, XPO7, XYLB, YWHAQ

Column: 41598_2021_87168_MOESM1_ESM.xlsx-SupplementaryTable4-Unnamed_10
Caption: Supplementary Information 1
Genes (49): ABHD5, AP2B1, ARG1, ATP1A3, BASP1, C2, CDC37L1, COL4A4, COPB2, COPS7A, CTSD, DARS1, DHTKD1, DHX9, F13A1, FAH, FLOT1, FLRT2, FNTA, FUOM, GALK1, GNB1, HDGF, HNRNPA3, HNRNPD, ITGA1, ITGB2, ITGB3, KHK, LAMP1, LIN7C, NAXD, NDUFB7, PA2G4, PCMT1, PDIA4, PLVAP, PPIB, PRELP, PSMB6, RBBP4, RNH1, RPS10, RTCB, RWDD3, SH3BGRL3, TALDO1, TNC, YBX1

Column: 41598_2021_87168_MOESM1_ESM.xlsx-SupplementaryTable11-Unnamed_2
Caption: Supplementary Information 1
Genes (89): ABRACL, ACACB, AP2B1, APEH, ARG1, ARHGDIA, ATP6V1G1, BASP1, C3, CAD, CALD1, CDC37L1, COL4A1, COPS7A, CORO1A, COX5A, CPT1A, DARS1, DDB1, ECH1, EPHX2, FAH, FSCN1, GANAB, GLG1, GNB1, H6PD, HDGF, HEXA, HIBADH, HNRNPA3, HSPA4L, HSPA8, ITGB3, KPNB1, LAMP1, LAMP2, LDHA, LIN7C, LMNB2, LRPAP1, MCAM, METTL27, MFAP5, MYBPC1, NHS, NUDT13, PA2G4, PABPN1, PCK2, PCMT1, PDIA6, PDXK, PGD, PLEKHH2, PPCS, PPL, PPP2CB, PRELP, PSMD1, PTK7, RAB14, RBBP4, RNH1, RPL37A, RPL9, RPN2, RPS21, RPS26, RPS3A, RPS7, RTN4, SERPINF2, SERPINH1, SLC25A13, SLC25A3, SLC4A1, SNRPB, SOD2, SRSF2, SRSF7, SYNCRIP, TARDBP, TPM3, TTR, TXNDC5, UGP2, XPO7, YWHAQ

Column: 41598_2021_87168_MOESM1_ESM.xlsx-SupplementaryTable12-Unnamed_6
Caption: Supplementary Information 1
Genes (14): ANGPT4, CTBS, DNAAF5, MAGI2, MGAM, MKKS, MMP1, NKX3-1, NPEPL1, SH2D4B, SLC39A3, SP2, SYT3, TREM1
